Paper: PMC6053185
Source: Rummagene, which extracts columns of genes from supplementary tables. Genes are given as human symbols even where the study used another organism, and not in the table's order.

Column: pone.0200735.s004.xlsx-Sheet1-Target_genes
Caption: thoroughly by 2 independent reviewers (M. A. and Y. M.) using a standardized form (**S1 Table**)  Characteristics of the 38 included studies.(XLSX)  Click here for additional data file
Genes (29): AGTR1, ALX4, APC, ATM, B4GALT1, CDKN2A, EN1, FBN1, FOXN2, GATA4, GATA5, HIC1, HLTF, ING1, MGMT, MLH1, NDRG4, OSMR, PHACTR3, RASSF2, SEPTIN9, SFRP1, SFRP2, SLIT2, SNCA, SPART, TFPI2, VIM, WNT2
